Paper: PMC10276424
Source: Rummagene, which extracts columns of genes from supplementary tables. Genes are given as human symbols even where the study used another organism, and not in the table's order.

Column: 40364_2023_Article_501.pdf-3-Targets
Genes (6): CD96, MUC1, CD47, NCAM1, IL1RAP, WT1
